Gene lists read by software from the paper's tables and supplementary files (Rummagene). Names were converted to human gene symbols, whatever the organism studied; row order is not kept.

Genes (7): ROS1, SYCN, ANXA13, NUP214, ROM1, TCFL5, TREH
Column: 12870_2019_2014_MOESM3_ESM.docx-0-Gen; 12870_2019_2014_MOESM3_ESM.docx-2-Gen; 12870_2019_2014_MOESM3_ESM.docx-4-Gen; 12870_2019_2014_MOESM3_ESM.docx-6-Gen; 12870_2019_2014_MOESM3_ESM.docx-8-Gen; and 17 more
Caption: Figure 6 and Additional file **3**  Table S7. Statistical evaluation of the differences (one-way ANOVA followed by Tukey test) among the relative expression levels of MYB transcription factors genes (VvMYB14 and VvMYB15) in the leaves of nine different Vitis vinifera genotypes (Gen, for genotypes acronyms, see the text) after 0, 16, 24, 48, and 72 h from inoculation (hours post-inoculation, HPI) with Plasmopara viticola. For each of the MYB transcription factors genes, the upper panel shows the statistical differences of the mean ± SD among the five sampling times for each grapevine genotype; the lower panel shows the statistical differences of the mean ± SD among the nine grapevine genotypes at each sampling time. Different letters denote statistically significant differences at p < 0.01; n.s., not statistically significant at the chosen probability threshold. Table S8. Statistical evaluation of the differences (one-way ANOVA followed by Tukey test) among the relative expression levels of chalcone synthase genes (VvCHS1–3) in the leaves of nine different grapevine genotypes (Gen, for genotypes acronyms, see the text) after 0, 16, 24, 48, and 72 h from inoculation (hours post-inoculation, HPI) with Plasmopara viticola. For each of the chalcone synthase gene, the upper panel shows the statistical differences of the mean ± SD among the five sampling times for each grapevine genotype; the lower panel shows the statistical differences of the mean ± SD among the nine grapevine genotypes at each sampling time. Different letters denote statistically significant differences at p < 0.01; n.s., not statistically significant at the chosen probability threshold. (DOCX 28 kb)

Paper: PMC6744718
